Source: Rummagene, which extracts columns of genes from supplementary tables. Genes are given as human symbols even where the study used another organism, and not in the table's order.

Genes (17): DDA1, DDB1, ELOF1, POLR2A, POLR2B, POLR2C, POLR2D, POLR2E, POLR2F, POLR2G, POLR2H, POLR2I, POLR2J, POLR2K, POLR2L, UVSSA, WHR1
Column: NIHPP2024.07.22.604623v1-supplement-2.pdf-1-Subunit

Paper: PMC11291053
